Paper: PMC9386994
Gene lists read by software from the paper's tables and supplementary files (Rummagene). Names were converted to human gene symbols, whatever the organism studied; row order is not kept.

Column: 13024_2022_554_MOESM6_ESM.docx-0-Gene
Caption: DEG between GBA/PD and GBA/CTRL in monocytes and whole blood was limited (n = 1**6**)  Additional file 6: Supplementary Table 6. Overlapping genes between monocytes and PPMI cohort (whole blood) in manifesting vs non-manifesting GBA-carriers. List of overlapping genes differentially expressed in monocytes and whole blood in manifesting vs non-manifesting carriers. Gene name, description of gene function and logFC and FDR in monocytes and whole blood are reported. In “grey” genes that represent PD-GWAS hits are highlighted
Genes (15): ABCG1, ADD2, ARHGAP9, GPI, ING4, MAP4, METRNL, MTHFD1, QPCT, RAB33B, RGL2, RSRP1, SLC7A1, SMAD3, SUPV3L1

Column: 13024_2022_554_MOESM7_ESM.docx-0-Unnamed_0
Caption: of concordance in direction (Fig. 4a, Supplementary Fig. 10c, Supplementary Table 6, Supplementary Table **7**)  Additional file 7: Supplementary Table 7. Up-regulated and down-regulated pathway related to vesicle and membrane trafficking in isolated CD14+ monocytes and whole blood. The table shows the list of pathways that were found to be deregulated in both isolated CD14+ monocytes and whole blood in the PD/GBA vs CTRL/GBA groups (top), the deregulated genes in each pathway (first column), and the directionality of dysregulation (second and third column). Red “x” indicates genes dysregulated in whole blood, black “x” represents genes dysregulated in isolated CD14+ monocytes
Genes (105): AAK1, ABCG1, ADGRG3, ANKRD13D, ANKRD27, ANXA11, AP1G1, AP2A1, ARHGAP1, ARHGAP9, ARRDC3, ATG7, ATP2A2, BIN3, BST1, BTBD9, CA4, CAB39, CCR1, CD81, CDA, CDK16, CDKN1B, CEACAM3, CFAP119, CHI3L1, CHMP1B, COPB1, CSF3R, CSK, CTNNB1, CXCL1, CYB5R1, CYTH1, DDIT3, DENND10, DNAJC3, DOK3, DPYSL2, EPN1, EXOC8, FCAR, FGL2, FLNA, FOLR3, FPR2, FUCA2, GABARAPL1, GIT1, GLIPR1, HEBP2, HEXB, HK3, ITGAL, LAMTOR4, LLGL1, LY96, MAP1LC3A, MGRN1, MIB2, MNDA, MPZ, MYO1G, NHLRC3, NOTCH1, NRBF2, PDPK1, PGLYRP1, PIK3R4, PIP4P2, PIP5K1C, PLEKHM1, PRAM1, PTPN23, QPCT, RAB11B, RAB33B, RABEPK, RARA, RGP1, RIN3, RRAGD, RUBCNL, S100A8, S100A9, SEC16A, SEC24C, SLC11A1, SLC15A3, SLC2A3, SLIRP, SNX9, SPI1, SRC, STX10, SYNJ1, SYTL3, TAMALIN, TBC1D10C, THBD, TLR9, TM6SF1, TRAPPC14, TSC2, WASF2
